Paper: PMC12475165
Source: Rummagene, which extracts columns of genes from supplementary tables. Genes are given as human symbols even where the study used another organism, and not in the table's order.

Column: 41467_2025_63392_MOESM1_ESM.pdf-3-Unnamed_0
Genes (7): ACOT7, CAPZB, HACD3, NMT1, RBBP7, RPS12, RPS28

Column: 41467_2025_63392_MOESM1_ESM.pdf-3-Unnamed_1
Genes (8): ABI2, CLTC, HNRNPAB, PCMT1, RPL5, RPS14, SNAP29, TRPS1

Column: 41467_2025_63392_MOESM1_ESM.pdf-3-Unnamed_2
Genes (7): EIF2S2, JPH1, PRDX3, RPL5, RPS8, TNRC6A, WASF1

Column: 41467_2025_63392_MOESM1_ESM.pdf-3-Unnamed_4
Genes (8): ABLIM1, CEP85, DCP2, IGF2BP2, LSM14B, PDLIM7, RPS15A, TNRC6A

Column: 41467_2025_63392_MOESM1_ESM.pdf-3-Unnamed_5
Genes (7): AGFG1, CGN, DDX6, MARF1, PRDX3, SEC24A, TNRC6C

Column: 41467_2025_63392_MOESM1_ESM.pdf-3-Unnamed_6
Genes (9): BRCA2, CYLD, EDC4, GOLPH3, LATS1, NFX1, RC3H1, SPATA2, UBAP2

Column: 41467_2025_63392_MOESM1_ESM.pdf-3-Unnamed_9
Genes (6): CCT3, JPT1, NECTIN2, PRMT7, RPS15A, TJP2

Column: 41467_2025_63392_MOESM1_ESM.pdf-4-Unnamed_0
Genes (6): AP1G1, COBL, RACK1, RPS15A, RPS28, TANC1

Column: 41467_2025_63392_MOESM1_ESM.pdf-4-Unnamed_1
Genes (8): ARF3, DDX39B, KNL1, RPL6, SKA1, SNAP29, TMEM263, TRPS1

Column: 41467_2025_63392_MOESM1_ESM.pdf-4-Unnamed_2
Genes (8): BRCA2, GEN1, LUZP1, RPL13A, SKA3, SNX3, TTF2, UPF1

Column: 41467_2025_63392_MOESM1_ESM.pdf-4-Unnamed_3
Genes (8): CC2D1A, HLCS, MAP7D3, RPL23, SND1, SOS1, TTK, VDAC3

Column: 41467_2025_63392_MOESM1_ESM.pdf-4-Unnamed_4
Genes (7): CEP55, HSPD1, NFRKB, RPS6, SRSF3, TAB1, TUFM

Column: 41467_2025_63392_MOESM1_ESM.pdf-4-Unnamed_5
Genes (7): CGNL1, JCAD, POC5, RPS11, TAB2, TECR, ZNF507

Column: 41467_2025_63392_MOESM1_ESM.pdf-4-Unnamed_7
Genes (6): CACUL1, KPNA1, NUP62, POM121C, TUFM, WDCP

Column: 41467_2025_63392_MOESM1_ESM.pdf-4-Unnamed_8
Genes (5): CSE1L, KPNA6, PIAS1, RPS11, USP9X

Column: 41467_2025_63392_MOESM1_ESM.pdf-4-Unnamed_9
Genes (5): EIF5A, MCM3AP, POLR3C, TAF9, VDAC2

Column: 41467_2025_63392_MOESM1_ESM.pdf-4-Unnamed_10
Genes (5): ICE1, NUP214, POM121, TMEM263, VDAC3

Column: 41467_2025_63392_MOESM1_ESM.pdf-4-Unnamed_14
Genes (5): AMOT, JCAD, SIPA1L3, TTK, YTHDC2

Column: 41467_2025_63392_MOESM1_ESM.pdf-4-Unnamed_15
Genes (5): CEP192, SMAP1, TJP1, TUFM, YTHDF2

Column: 41467_2025_63392_MOESM1_ESM.pdf-5-TTF2
Genes (10): AHNAK2, CEP192, DIP2B, GIT1, LATS1, PEAK1, RPL13, SMAP1, TNRC6C, USP53

Column: 41467_2025_63392_MOESM1_ESM.pdf-5-TTK
Genes (9): CEP350, DNM2, HAUS8, LMO7, PHAF1, RPL18A, SMG7, TP53, USP54

Column: 41467_2025_63392_MOESM1_ESM.pdf-5-TUFM
Genes (6): DSP, HBS1L, NCOA6, RPS2, TRIM25, VARS1

Column: 41467_2025_63392_MOESM1_ESM.pdf-5-ZNF507
Genes (5): DZIP3, IBTK, RPS8, TRIP6, WDCP

Column: 41467_2025_63392_MOESM1_ESM.pdf-5-Unnamed_2
Genes (10): CGN, ECPAS, IFT74, MARF1, NEDD1, PPM1A, SCYL2, SVIL, TUBGCP2, YTHDC2

Column: 41467_2025_63392_MOESM1_ESM.pdf-5-Unnamed_3
Genes (11): CAMSAP2, CKAP5, EGLN1, INPPL1, MINDY4, NFX1, PPP2R5C, SECISBP2, SYNJ2, TUBGCP3, ZC3H7A

Column: 41467_2025_63392_MOESM1_ESM.pdf-5-Unnamed_4
Genes (11): CAMSAP3, CKB, ELAVL1, KATNB1, MIS18BP1, NPAT, PPP2R5D, SEPTIN9, TAB3, TUBGCP4, ZMYM1

Column: 41467_2025_63392_MOESM3_ESM.xlsx-Supplementary_data_Table_1-Original_Prey_Gene_Symbol
Genes (337): AARS1, AARSD1, ABI2, ABL2, ABLIM1, ACOT7, AFDN, AGFG1, AGO2, AHNAK, AHNAK2, AMOT, AP1G1, ARF3, ARHGAP29, ARHGEF16, ATP6V1A, ATXN2, BACH1, BCCIP, BRCA2, BTF3, CACUL1, CAMSAP2, CAMSAP3, CAPZB, CC2D1A, CCAR2, CCDC138, CCDC85C, CCP110, CCT3, CD2AP, CEP170B, CEP192, CEP350, CEP55, CEP85, CEP85L, CGN, CGNL1, CKAP5, CKB, CLTC, CNOT1, CNOT10, CNOT11, COBL, COPB1, CPNE5, CSE1L, CSPP1, CYLD, DCP1A, DCP1B, DCP2, DDX39B, DDX6, DIP2B, DNM2, DRC4, DSG2, DSP, DYNLL1, DYNLL2, DZIP3, ECPAS, EDC3, EDC4, EGLN1, EIF2S2, EIF4ENIF1, EIF5A, ELAVL1, ELOB, ENTR1, EPB41, EPS15L1, ESYT1, FAM117B, FAM171A2, FAM193A, FAM193B, FASN, FLNA, FUBP3, FXR1, GATAD2B, GEN1, GIGYF1, GIT1, GNE, GPBP1, GPSM1, GTF2A1, HACD3, HAUS8, HBS1L, HDLBP, HLCS, HNRNPAB, HNRNPU, HSPA8, HSPD1, IBTK, ICE1, ICE2, IFT74, IGF2BP1, IGF2BP2, IGF2BP3, INPPL1, IPO7, IPO9, JCAD, JPH1, JPT1, JUP, KATNB1, KIAA1191, KIAA1217, KIAA1671, KIF14, KNL1, KPNA1, KPNA2, KPNA5, KPNA6, LARP4, LARP4B, LASP1, LATS1, LMO7, LNPEP, LPP, LRIF1, LSM14A, LSM14B, LTN1, LTV1, LUZP1, MAP3K7, MAP7D3, MAPT, MARF1, MCM3AP, MEIOC, MIB2, MIF, MINDY4, MIS18BP1, MON2, MPHOSPH9, MSN, MTA2, MTHFD1, MTMR6, MTUS1, NAV1, NBN, NCKAP5L, NCOA6, NECTIN2, NEDD1, NFRKB, NFX1, NIFK, NMT1, NOTCH2, NPAT, NUP214, NUP62, OBI1, OCRL, OSBPL8, PABPC1, PABPC4, PALLD, PATL1, PCMT1, PDCD11, PDLIM5, PDLIM7, PEAK1, PIAS1, PIK3C2A, PLEKHG1, POC5, POLR3C, POLR3D, POM121, POM121C, PPM1A, PPM1B, PPP1R2B, PPP2R2A, PPP2R5C, PPP2R5D, PPP6R3, PRDX3, PRMT7, PRRC2A, PRRC2B, PTPN14, PTPN2, RAB11FIP1, RACK1, RASAL2, RBBP4, RBBP6, RBBP7, RBMS1, RC3H1, RC3H2, RNF214, RPL13, RPL13A, RPL15, RPL17, RPL18A, RPL19, RPL23, RPL24, RPL4, RPL5, RPL6, RPL7A, RPL9, RPS10, RPS11, RPS12, RPS14, RPS15A, RPS2, RPS20, RPS23, RPS25, RPS27, RPS27A, RPS28, RPS4X, RPS6, RPS8, SACK1G, SCYL2, SEC16A, SEC24A, SECISBP2, SET, SH3PXD2B, SIPA1L1, SIPA1L2, SIPA1L3, SKA1, SKA3, SLC38A2, SMAP1, SMCR8, SMG7, SMG9, SNAP29, SND1, SNX3, SORT1, SOS1, SPATA2, SPDL1, SRPK2, SRSF3, STAU1, STRN, SUMO1, SVIL, SYNJ2, TAB1, TAB2, TAB3, TAF1, TAF4, TAF9, TAF9B, TAGLN2, TANC1, TBC1D15, TCERG1, TCP1, TJP1, TJP2, TMEM263, TNFRSF1B, TNRC6A, TNRC6B, TNRC6C, TOP2A, TP53, TPT1, TRIM25, TRIP6, TRPS1, TTF2, TTK, TUBGCP2, TUBGCP3, TUBGCP4, TUFM, TUFT1, TXLNG, UBAP1, UBAP2, UBN2, UPF1, USP53, USP54, USP6NL, USP9X, VARS1, VDAC2, VDAC3, VIM, WASF1, WASF2, WASHC2C, WDCP, WDR12, WIPF2, XRCC6, XRN1, YEATS2, YTHDC2, YTHDF1, YTHDF2, YTHDF3, ZC3H7A, ZC3HAV1, ZMYM1, ZNF507, ZNF598

Column: 41467_2025_63392_MOESM3_ESM.xlsx-Supplementary_data_Table_1-Updated_Prey_Gene_Name; 41467_2025_63392_MOESM3_ESM.xlsx-Supplementary_data_Table_1-HGNC
Genes (345): AARS1, AARSD1, ABI2, ABL2, ABLIM1, ACOT7, AFDN, AGFG1, AGO2, AHNAK, AHNAK2, AMOT, AP1G1, ARF3, ARHGAP29, ARHGEF16, ATP6V1A, ATXN2, BACH1, BCCIP, BRCA2, BTF3, C1orf198, C6orf132, CACUL1, CAMSAP2, CAMSAP3, CAPZB, CC2D1A, CCAR2, CCDC138, CCDC85C, CCP110, CCT3, CD2AP, CEP170B, CEP192, CEP350, CEP55, CEP85, CEP85L, CGN, CGNL1, CKAP5, CKB, CLTC, CNOT1, CNOT10, CNOT11, COBL, COPB1, CPNE5, CSE1L, CSPP1, CYLD, DCP1A, DCP1B, DCP2, DDX39B, DDX6, DIP2B, DNM2, DRC4, DSG2, DSP, DYNLL1, DYNLL2, DZIP3, ECPAS, EDC3, EDC4, EGLN1, EIF2S2, EIF4ENIF1, EIF5A, ELAVL1, ELOB, ENTR1, EPB41, EPS15L1, ESYT1, FAM117B, FAM171A2, FAM193A, FAM193B, FASN, FLNA, FUBP3, FXR1, GATAD2B, GEN1, GIGYF1, GIT1, GNE, GOLPH3, GPBP1, GPSM1, GTF2A1, HACD3, HAUS8, HBS1L, HDLBP, HLCS, HNRNPAB, HNRNPU, HSPA8, HSPD1, IBTK, ICE1, ICE2, IFT74, IGF2BP1, IGF2BP2, IGF2BP3, ILF3, INPPL1, IPO7, IPO9, JCAD, JPH1, JPT1, JUP, KATNB1, KIAA1191, KIAA1217, KIAA1671, KIF14, KNL1, KPNA1, KPNA2, KPNA5, KPNA6, LARP4, LARP4B, LASP1, LATS1, LMO7, LNPEP, LPP, LRIF1, LSM14A, LSM14B, LTN1, LTV1, LUZP1, MAP3K7, MAP7D3, MAPT, MARF1, MCM3AP, MEIOC, MIB2, MIF, MINDY4, MIS18BP1, MON2, MPHOSPH9, MSN, MTA2, MTHFD1, MTMR6, MTUS1, NAV1, NBN, NCKAP5L, NCOA6, NECTIN2, NEDD1, NFRKB, NFX1, NIFK, NMT1, NOTCH2, NPAT, NUP214, NUP62, OBI1, OCRL, OSBPL8, PABPC1, PABPC4, PALLD, PATL1, PCMT1, PDCD11, PDLIM5, PDLIM7, PEAK1, PHAF1, PIAS1, PIK3C2A, PLEKHG1, POC5, POLR3C, POLR3D, POM121, POM121C, PPM1A, PPM1B, PPP1R2B, PPP2R2A, PPP2R5C, PPP2R5D, PPP6R3, PRDX3, PRMT7, PRRC2A, PRRC2B, PTPN14, PTPN2, RAB11FIP1, RACK1, RASAL2, RBBP4, RBBP6, RBBP7, RBMS1, RC3H1, RC3H2, RNF214, RPL12, RPL13, RPL13A, RPL15, RPL17, RPL18A, RPL19, RPL23, RPL24, RPL4, RPL5, RPL6, RPL7A, RPL9, RPS10, RPS11, RPS12, RPS14, RPS15A, RPS2, RPS20, RPS23, RPS25, RPS27, RPS27A, RPS28, RPS4X, RPS6, RPS8, SACK1G, SCYL2, SEC16A, SEC24A, SECISBP2, SEPTIN9, SET, SH3PXD2B, SIPA1L1, SIPA1L2, SIPA1L3, SKA1, SKA3, SLC38A2, SMAP1, SMCR8, SMG7, SMG9, SNAP29, SND1, SNX3, SORT1, SOS1, SPATA2, SPDL1, SRPK2, SRSF3, STAU1, STRN, SUMO1, SVIL, SYNJ2, TAB1, TAB2, TAB3, TAF1, TAF4, TAF9, TAF9B, TAGLN2, TANC1, TBC1D15, TCERG1, TCP1, TECR, TJP1, TJP2, TMEM263, TNFRSF1B, TNRC6A, TNRC6B, TNRC6C, TOP2A, TP53, TPT1, TRIM25, TRIP6, TRPS1, TTF2, TTK, TUBGCP2, TUBGCP3, TUBGCP4, TUFM, TUFT1, TXLNG, UBAP1, UBAP2, UBN2, UPF1, USP53, USP54, USP6NL, USP9X, VARS1, VDAC2, VDAC3, VIM, WASF1, WASF2, WASHC2C, WDCP, WDR12, WIPF2, XRCC6, XRN1, YEATS2, YTHDC2, YTHDF1, YTHDF2, YTHDF3, ZC3H7A, ZC3HAV1, ZMYM1, ZNF507, ZNF598

Column: 41467_2025_63392_MOESM3_ESM.xlsx-Supplementary_data_Table_1-HIPPIE_Gene_Name; 41467_2025_63392_MOESM9_ESM.xlsx-Extended_data_table_7-HIPPIE_Gene_Name
Genes (342): AARS1, AARSD1, ABI2, ABL2, ABLIM1, ACOT7, AFDN, AGFG1, AGO2, AHNAK, AHNAK2, AMOT, AP1G1, ARF3, ARHGAP29, ARHGEF16, ATP6V1A, ATXN2, BACH1, BCCIP, BRCA2, BTF3, C1orf198, C6orf132, CACUL1, CAMSAP2, CAMSAP3, CAPZB, CC2D1A, CCAR2, CCDC138, CCDC85C, CCT3, CD2AP, CEP170B, CEP192, CEP350, CEP55, CEP85, CEP85L, CGN, CGNL1, CKAP5, CKB, CLTC, CNOT1, CNOT10, CNOT11, COBL, COPB1, CPNE5, CSE1L, CSPP1, CYLD, DCP1A, DCP1B, DCP2, DDX39B, DDX6, DIP2B, DNM2, DRC4, DSG2, DSP, DYNLL1, DYNLL2, DZIP3, ECPAS, EDC3, EDC4, EGLN1, EIF2S2, EIF4ENIF1, EIF5A, ELAVL1, ELOB, ENTR1, EPB41, EPS15L1, ESYT1, FAM117B, FAM171A2, FAM193A, FASN, FLNA, FUBP3, FXR1, GATAD2B, GEN1, GIGYF1, GIT1, GNE, GOLPH3, GPBP1, GPSM1, GTF2A1, HACD3, HAUS8, HBS1L, HDLBP, HLCS, HNRNPAB, HNRNPU, HSPA8, HSPD1, IBTK, ICE1, ICE2, IFT74, IGF2BP1, IGF2BP2, IGF2BP3, ILF3, INPPL1, IPO7, IPO9, JCAD, JPH1, JPT1, JUP, KATNB1, KIAA1191, KIAA1217, KIAA1671, KIF14, KNL1, KPNA1, KPNA2, KPNA5, KPNA6, LARP4, LARP4B, LASP1, LATS1, LMO7, LNPEP, LPP, LRIF1, LSM14A, LSM14B, LTN1, LTV1, LUZP1, MAP3K7, MAP7D3, MAPT, MARF1, MCM3AP, MEIOC, MIB2, MIF, MINDY4, MIS18BP1, MON2, MPHOSPH9, MSN, MTA2, MTHFD1, MTMR6, MTUS1, NAV1, NBN, NCKAP5L, NCOA6, NECTIN2, NEDD1, NFRKB, NFX1, NIFK, NMT1, NOTCH2, NPAT, NUP214, NUP62, OBI1, OCRL, OSBPL8, PABPC1, PABPC4, PALLD, PATL1, PCMT1, PDCD11, PDLIM5, PDLIM7, PEAK1, PHAF1, PIAS1, PIK3C2A, PLEKHG1, POC5, POLR3C, POLR3D, POM121, POM121C, PPM1A, PPM1B, PPP1R2B, PPP2R2A, PPP2R5C, PPP2R5D, PPP6R3, PRDX3, PRMT7, PRRC2A, PRRC2B, PTPN14, PTPN2, RAB11FIP1, RACK1, RASAL2, RBBP4, RBBP6, RBBP7, RBMS1, RC3H1, RC3H2, RNF214, RPL12, RPL13, RPL13A, RPL15, RPL17, RPL18A, RPL19, RPL23, RPL24, RPL4, RPL5, RPL6, RPL7A, RPL9, RPS10, RPS11, RPS12, RPS14, RPS15A, RPS2, RPS20, RPS23, RPS25, RPS27, RPS27A, RPS28, RPS4X, RPS6, RPS8, SACK1G, SCYL2, SEC16A, SEC24A, SECISBP2, SET, SH3PXD2B, SIPA1L1, SIPA1L2, SIPA1L3, SKA1, SKA3, SLC38A2, SMAP1, SMCR8, SMG7, SMG9, SNAP29, SND1, SNX3, SORT1, SOS1, SPATA2, SPDL1, SRPK2, SRSF3, STAU1, STRN, SUMO1, SVIL, SYNJ2, TAB1, TAB2, TAB3, TAF1, TAF4, TAF9, TAF9B, TAGLN2, TANC1, TBC1D15, TCERG1, TCP1, TECR, TJP1, TJP2, TMEM263, TNFRSF1B, TNRC6A, TNRC6B, TNRC6C, TOP2A, TP53, TPT1, TRIM25, TRIP6, TRPS1, TTF2, TTK, TUBGCP2, TUBGCP3, TUBGCP4, TUFM, TUFT1, TXLNG, UBAP1, UBAP2, UBN2, UPF1, USP53, USP54, USP6NL, USP9X, VARS1, VDAC2, VDAC3, VIM, WASF1, WASF2, WASHC2C, WDCP, WDR12, WIPF2, XRCC6, XRN1, YEATS2, YTHDC2, YTHDF1, YTHDF2, YTHDF3, ZC3H7A, ZC3HAV1, ZMYM1, ZNF507, ZNF598

Column: 41467_2025_63392_MOESM4_ESM.xlsx-Supplementary_data_Table_2-Human_protein
Genes (7): AFDN, C1orf198, CKAP5, ELOB, IGF2BP1, NOTCH2, RNF214

Column: 41467_2025_63392_MOESM5_ESM.xlsx-Supplementary_data_Table_3-Human_protein
Genes (5): HSPA8, RPL5, RPS6, TAGLN2, VIM

Column: 41467_2025_63392_MOESM6_ESM.xlsx-Supplementary_data_Table_4-Human_protein
Genes (75): ACOT7, AHNAK, AMOT, AP1G1, CCAR2, CCP110, CD2AP, CEP350, CEP85, CKAP5, CKB, CNOT1, COPB1, DCP1A, DDX39B, DRC4, DYNLL1, DYNLL2, EDC3, EDC4, EGLN1, EIF4ENIF1, FASN, FLNA, HBS1L, HSPA8, KIF14, KPNA1, KPNA5, KPNA6, LTV1, LUZP1, MIB2, PIK3C2A, POM121, POM121C, PPP2R2A, PPP2R5C, PPP2R5D, PRRC2B, RBBP6, RPL13A, RPL17, RPL18A, RPL23, RPL4, RPL5, RPL7A, RPL9, RPS11, RPS14, RPS2, RPS6, RPS8, SRPK2, STAU1, TAGLN2, TCERG1, TCP1, TJP1, TNRC6A, TNRC6B, TUBGCP3, TUFM, UPF1, USP9X, VARS1, VDAC2, WASF2, WASHC2C, XRN1, YTHDC2, YTHDF2, ZC3H7A, ZC3HAV1

Column: 41467_2025_63392_MOESM7_ESM.xlsx-Extended_data_table_5-HIPPIE_Gene_Name
Genes (334): AARS1, AARSD1, ABI2, ABL2, ABLIM1, ACOT7, AFDN, AGFG1, AGO2, AHNAK, AHNAK2, AMOT, AP1G1, ARF3, ARHGAP29, ARHGEF16, ATP6V1A, ATXN2, BACH1, BCCIP, BRCA2, BTF3, C1orf198, C6orf132, CACUL1, CAMSAP2, CAMSAP3, CAPZB, CC2D1A, CCAR2, CCDC85C, CCT3, CD2AP, CEP170B, CEP192, CEP350, CEP55, CEP85, CEP85L, CGN, CGNL1, CKAP5, CKB, CLTC, CNOT1, CNOT10, CNOT11, COBL, COPB1, CPNE5, CSE1L, CSPP1, CYLD, DCP1A, DCP1B, DCP2, DDX39B, DDX6, DIP2B, DNM2, DRC4, DSG2, DSP, DYNLL1, DYNLL2, DZIP3, ECPAS, EDC3, EDC4, EGLN1, EIF2S2, EIF4ENIF1, EIF5A, ELAVL1, ENTR1, EPB41, EPS15L1, ESYT1, FAM117B, FAM171A2, FAM193A, FASN, FLNA, FUBP3, FXR1, GATAD2B, GEN1, GIGYF1, GIT1, GNE, GOLPH3, GPBP1, GPSM1, GTF2A1, HACD3, HAUS8, HBS1L, HDLBP, HLCS, HNRNPAB, HNRNPU, HSPD1, IBTK, ICE1, ICE2, IFT74, IGF2BP1, IGF2BP2, IGF2BP3, ILF3, INPPL1, IPO7, IPO9, JCAD, JPH1, JPT1, JUP, KATNB1, KIAA1191, KIAA1217, KIAA1671, KIF14, KNL1, KPNA1, KPNA2, KPNA5, KPNA6, LARP4, LARP4B, LASP1, LATS1, LMO7, LNPEP, LPP, LRIF1, LSM14A, LSM14B, LTN1, LTV1, LUZP1, MAP3K7, MAP7D3, MAPT, MARF1, MCM3AP, MEIOC, MIB2, MIF, MINDY4, MIS18BP1, MON2, MPHOSPH9, MSN, MTA2, MTHFD1, MTMR6, MTUS1, NAV1, NBN, NCKAP5L, NCOA6, NECTIN2, NEDD1, NFRKB, NFX1, NIFK, NMT1, NOTCH2, NPAT, NUP214, NUP62, OBI1, OCRL, OSBPL8, PABPC1, PABPC4, PALLD, PATL1, PCMT1, PDCD11, PDLIM5, PDLIM7, PEAK1, PHAF1, PIAS1, PIK3C2A, PLEKHG1, POC5, POLR3C, POLR3D, POM121, POM121C, PPM1A, PPM1B, PPP1R2B, PPP2R2A, PPP2R5C, PPP2R5D, PPP6R3, PRDX3, PRMT7, PRRC2A, PRRC2B, PTPN14, PTPN2, RAB11FIP1, RACK1, RASAL2, RBBP4, RBBP6, RBBP7, RBMS1, RC3H1, RC3H2, RNF214, RPL12, RPL13, RPL13A, RPL15, RPL17, RPL18A, RPL19, RPL23, RPL4, RPL5, RPL6, RPL7A, RPL9, RPS10, RPS11, RPS12, RPS14, RPS15A, RPS2, RPS20, RPS23, RPS25, RPS27, RPS27A, RPS28, RPS4X, RPS6, RPS8, SACK1G, SCYL2, SEC16A, SEC24A, SECISBP2, SET, SH3PXD2B, SIPA1L1, SIPA1L2, SIPA1L3, SKA1, SKA3, SLC38A2, SMAP1, SMCR8, SMG7, SMG9, SNAP29, SND1, SNX3, SORT1, SOS1, SPATA2, SPDL1, SRSF3, STAU1, STRN, SUMO1, SVIL, SYNJ2, TAB1, TAB2, TAB3, TAF1, TAF4, TAF9, TAF9B, TANC1, TBC1D15, TCERG1, TCP1, TECR, TJP1, TJP2, TMEM263, TNFRSF1B, TNRC6A, TNRC6B, TNRC6C, TOP2A, TP53, TPT1, TRIM25, TRIP6, TRPS1, TTF2, TTK, TUBGCP2, TUBGCP3, TUBGCP4, TUFM, TUFT1, TXLNG, UBAP1, UBAP2, UBN2, UPF1, USP53, USP54, USP6NL, USP9X, VARS1, VDAC2, VDAC3, WASF1, WASF2, WASHC2C, WDCP, WDR12, WIPF2, XRCC6, XRN1, YTHDC2, YTHDF1, YTHDF2, YTHDF3, ZC3H7A, ZC3HAV1, ZMYM1, ZNF507, ZNF598

Column: 41467_2025_63392_MOESM8_ESM.csv--source
Genes (195): AARS1, AARSD1, ABI2, ABLIM1, ACOT7, AFDN, AGFG1, AGO2, AHNAK, AHNAK2, AMOT, AP1G1, ARF3, ARHGEF16, ATP6V1A, ATXN2, BACH1, BCCIP, BRCA2, BTF3, C1orf198, CAMSAP2, CAPZB, CC2D1A, CCAR2, CCDC85C, CCT3, CD2AP, CEP192, CEP350, CEP55, CEP85L, CGN, CGNL1, CKAP5, CKB, CLTC, CNOT1, CNOT10, COBL, COPB1, CPNE5, CSE1L, CSPP1, CYLD, DCP1A, DCP1B, DDX39B, DDX6, DIP2B, DNM2, DRC4, DSG2, DSP, DYNLL1, DYNLL2, DZIP3, ECPAS, EIF2S2, EIF4ENIF1, EIF5A, ELAVL1, ENTR1, EPB41, ESYT1, FAM193A, FASN, FLNA, FUBP3, FXR1, GATAD2B, GEN1, GIGYF1, GIT1, GNE, GOLPH3, GPBP1, GPSM1, GTF2A1, HACD3, HAUS8, HBS1L, HDLBP, HNRNPAB, HNRNPU, HSPD1, IBTK, ICE1, IGF2BP1, ILF3, INPPL1, IPO7, IPO9, JPH1, JPT1, JUP, KATNB1, KIAA1191, KIAA1671, KIF14, KNL1, KPNA1, KPNA2, KPNA5, KPNA6, LARP4, LARP4B, LASP1, LMO7, LNPEP, LPP, LTN1, LTV1, MAP3K7, MAP7D3, MAPT, MIF, MINDY4, MON2, MPHOSPH9, MSN, MTA2, NBN, NCKAP5L, NCOA6, NEDD1, NFX1, NIFK, NMT1, NPAT, NUP214, OSBPL8, PABPC1, PALLD, PDCD11, PDLIM5, PDLIM7, PHAF1, PIAS1, POLR3C, POM121, PPM1A, PPP2R2A, PPP2R5C, PPP2R5D, PRRC2A, PRRC2B, RACK1, RBBP4, RBBP6, RBMS1, RC3H1, RPL12, RPL13, RPL13A, RPL15, RPL17, RPL18A, RPL19, RPL23, RPL4, RPL6, RPL7A, RPL9, RPS10, RPS11, RPS12, RPS14, RPS15A, RPS2, RPS20, RPS23, RPS6, SEC16A, SET, SH3PXD2B, SKA1, SLC38A2, SMG7, SMG9, SORT1, STAU1, SUMO1, TAF1, TCERG1, TECR, TJP1, TNRC6A, TP53, TPT1, TRIM25, TUBGCP2, UPF1, VDAC2, YTHDF1

Column: 41467_2025_63392_MOESM8_ESM.csv--target
Genes (184): ABL2, ARHGAP29, BRCA2, CAMSAP3, CD2AP, CEP85, CLTC, CNOT1, CNOT11, CSE1L, CYLD, DCP2, DDX6, DYNLL1, DYNLL2, EDC3, EDC4, EGLN1, ELAVL1, EPS15L1, FAM117B, FAM171A2, FASN, FXR1, GIGYF1, GIT1, HSPD1, ICE2, IFT74, IGF2BP1, IGF2BP2, IGF2BP3, JCAD, JUP, KIAA1217, KIF14, KPNA2, LASP1, LATS1, LPP, LRIF1, LSM14A, LSM14B, LUZP1, MAP3K7, MARF1, MIB2, MIS18BP1, MTA2, MTHFD1, MTMR6, MTUS1, NECTIN2, NEDD1, NFRKB, NMT1, NOTCH2, NPAT, NUP62, OBI1, OCRL, PABPC1, PABPC4, PATL1, PCMT1, PDLIM7, PEAK1, PIK3C2A, PLEKHG1, POC5, POLR3C, POLR3D, POM121, POM121C, PPM1A, PPM1B, PPP2R2A, PPP6R3, PRDX3, PRMT7, PTPN14, PTPN2, RACK1, RASAL2, RBBP4, RBBP7, RC3H1, RC3H2, RNF214, RPL18A, RPL23, RPL4, RPL5, RPL7A, RPL9, RPS10, RPS11, RPS12, RPS2, RPS20, RPS23, RPS25, RPS27, RPS27A, RPS28, RPS4X, RPS6, RPS8, SCYL2, SEC16A, SEC24A, SIPA1L1, SIPA1L2, SIPA1L3, SKA3, SMG7, SNAP29, SND1, SNX3, SORT1, SOS1, SPATA2, SPDL1, SRSF3, STAU1, STRN, SUMO1, SVIL, SYNJ2, TAB1, TAB2, TAB3, TAF4, TAF9, TAF9B, TBC1D15, TCERG1, TCP1, TJP1, TJP2, TMEM263, TNFRSF1B, TNRC6A, TNRC6B, TNRC6C, TOP2A, TP53, TPT1, TRIM25, TRIP6, TRPS1, TTF2, TTK, TUBGCP3, TUBGCP4, TUFM, TUFT1, TXLNG, UBAP1, UBAP2, UBN2, UPF1, USP53, USP54, USP6NL, USP9X, VARS1, VDAC3, WASF1, WASF2, WASHC2C, WDCP, WDR12, WIPF2, XRCC6, XRN1, YTHDC2, YTHDF2, YTHDF3, ZC3H7A, ZC3HAV1, ZMYM1, ZNF507, ZNF598

Column: 41467_2025_63392_MOESM14_ESM.xlsx-Supplementary_Figure_3b-Supplementary_Figure_3b
Genes (96): AARS1, ABI2, AGFG1, AGO2, AP1G1, BACH1, BTF3, CAPZB, CLTC, CNOT1, CNOT10, CSPP1, CYLD, DCP1A, DCP2, DDX6, DSP, EDC4, EIF2S2, EIF5A, ELAVL1, ENTR1, GATAD2B, GTF2A1, HBS1L, HNRNPU, HSPD1, IGF2BP1, IGF2BP3, ILF3, KIAA1671, LMO7, LSM14A, NBN, NEDD1, NFX1, NUP214, OCRL, PABPC1, PIK3C2A, POLR3C, POM121C, PPP2R2A, PPP2R5C, RACK1, RBBP4, RBBP7, RC3H1, RC3H2, RPL12, RPL13, RPL13A, RPL15, RPL17, RPL18A, RPL19, RPL23, RPL4, RPL5, RPL6, RPL7A, RPL9, RPS10, RPS11, RPS12, RPS14, RPS15A, RPS2, RPS20, RPS23, RPS25, RPS27, RPS27A, RPS28, RPS4X, RPS6, RPS8, SECISBP2, SIPA1L3, SMG9, SRSF3, STRN, TAB1, TAB2, TAF4, TAF9B, TJP1, TNRC6A, TUBGCP2, TUBGCP3, TUBGCP4, UPF1, WASF2, WDR12, XRCC6, XRN1

Column: 41467_2025_63392_MOESM14_ESM.xlsx-Supplementary_Figure_3b-Unnamed_1
Genes (98): AGO2, AP1G1, BACH1, BRCA2, BTF3, CAPZB, CCP110, CEP192, CEP85, CNOT10, CSPP1, DCP1A, DDX6, EDC3, EDC4, EIF2S2, EIF5A, ELAVL1, EPS15L1, HBS1L, HNRNPAB, HNRNPU, HSPD1, ILF3, KIAA1671, KIF14, LMO7, LSM14A, MTA2, NBN, NEDD1, NFX1, NUP214, OCRL, PABPC1, PIK3C2A, POM121, PPP2R5C, PPP2R5D, RBBP4, RBBP7, RC3H1, RC3H2, RPL12, RPL13, RPL13A, RPL15, RPL17, RPL18A, RPL19, RPL23, RPL4, RPL5, RPL6, RPL7A, RPL9, RPS10, RPS11, RPS12, RPS14, RPS15A, RPS2, RPS20, RPS23, RPS25, RPS27, RPS27A, RPS28, RPS4X, RPS6, RPS8, SECISBP2, SIPA1L3, SMG7, SMG9, SPATA2, SRSF3, STAU1, STRN, SYNJ2, TAB2, TAB3, TAF4, TAF9, TAF9B, TJP1, TJP2, TNRC6A, TP53, TUBGCP2, TUBGCP4, UPF1, VARS1, WASF1, WASF2, WDCP, WDR12, XRN1
